Paper: PMC4148591
Gene lists read by software from the paper's tables and supplementary files (Rummagene). Names were converted to human gene symbols, whatever the organism studied; row order is not kept.

Column: 12402_2014_Article_146.nxml--Unnamed_0
Caption: polymorphisms (SNP) or polymorphism has been found to be affected in ADHD (see Table **2**)  Genetic risk factors in ADHD versus OCDDopaminergicDRD2DRD3DRD4DRD5THMAOBCOMTDAT1 (SLC6A3)DDCSerotonergicHTR2AHTR1AHTR1BHTR1DHTR2CTPH2TPH1MAOANoradrenergicDBHADRA2AADRA2CCholinergicGlutamatergic/GABAergicGRIK2SLC1A1GABRB3SLC6A1SynapticCDH13CTNNA2OthersBDKRB2CHRM5CHRNA1UBE3ATNFAGLRBLPHN3ASTN2OLIG2NTRK2
Genes (35): ADGRL3, ADRA2A, ADRA2C, ASTN2, BDKRB2, CDH13, CHRM5, CHRNA1, COMT, CTNNA2, DBH, DDC, DRD2, DRD3, DRD4, DRD5, GABRB3, GLRB, GRIK2, HTR1A, HTR1B, HTR1D, HTR2A, HTR2C, MAOA, MAOB, NTRK2, OLIG2, SLC1A1, SLC6A1, TH, TNF, TPH1, TPH2, UBE3A
